Paper: PMC7253433 (part 3 of 3)
Gene lists read by software from the paper's tables and supplementary files (Rummagene). Names were converted to human gene symbols, whatever the organism studied; row order is not kept.

Column: 41467_2020_16168_MOESM5_ESM.xlsx-RBP_catalogs-eRIC2018
Caption: Previous work demonstrated that the canonical RG4 sequence G3A**2**  Supplementary Data 2
Genes (717): DDX39A, MEX3A, PABPC4, FAM133B, EFTUD2, NOL9, CCDC124, ZCCHC7, CPEB4, SUGP2, FARSB, MRPS5, NOL6, UTP25, RRP1B, EIF3G, RBM14, RPL22L1, RPL35, EIF4G3, PPIA, ASCC3, TTF1, SFPQ, RALY, SUPV3L1, ANKHD1, USP42, ZNF106, SSRP1, URB2, UPF2, DDX21, MEX3D, TOP3B, UBTF, HNRNPUL1, DIMT1, RPN1, CASC3, CNOT4, DDX55, SPTY2D1, H1-0, RBM22, RBM15B, PURA, NOL7, RPL5, SNRPG, HSPA8, TOP2B, MRPL37, TUBB, CHERP, SECISBP2L, GNL3L, SNW1, UTP18, CLUH, FUBP3, RBM33, REXO4, SRBD1, EEF2, DDX54, FYB1, PRRC2A, BZW1, NFXL1, KDM2B, NOP14, DHX36, RPS26, ZNF638, PHF6, LARP1, SAFB, H4C1, ZRANB2, XRCC6, RPS10, MACF1, ERI1, SF3B4, YBX2, RPS6, SPATS2L, CDC40, DYNC1H1, EIF4B, ATP5MF, THRAP3, DHX16, RPS4X, EIF3CL, ATXN2L, TTN, TDRD7, RRP12, RBM8A, CHD2, APOBEC3F, AGO2, HNRNPA2B1, SRPK1, PCBP1, SON, EIF3C, TCERG1, BUB3, AHNAK, NOP56, PTPN6, MSN, HMGA1, MRPL3, R3HDM2, EIF3E, PRRC2B, DDX49, RPL15, YLPM1, WDR33, ZC3HAV1, RPL26, DDX1, ESRP1, SRSF4, GTPBP1, DNAJA1, HNRNPU, MTHFSD, YBX3, HNRNPF, MTIF2, RPL7L1, PNPT1, NKRF, ELAVL1, RBM12, RPL29, NXF1, PHRF1, MRPS9, RPS20, FUBP1, PRPF38A, SLTM, FASTKD1, RPS23, STRBP, IGF2BP2, PURB, LDHB, CHD1, EIF4A1, MBNL3, RPS9, PNO1, MOV10, DDX24, MAGED1, EIF2S1, PPP1R10, DHX9, RPL37, SNRPD2, EIF3B, SURF6, TNPO1, P4HB, HNRNPC, GDI2, RPL19, RBBP6, HNRNPA1, YTHDC1, PNN, RPS8, RPL35A, RRP36, DDX52, STAU1, SRP54, LYAR, DDX42, DEK, SDAD1, NSD1, PGK1, YTHDF1, ANKRD17, DIS3L2, SRSF10, NOP16, PRMT1, EIF3D, R3HDM1, RTCB, FUS, NUCLEOLIN, RPL27A, RNF213, LLPH, U2SURP, TUBA1B, RRP15, DHX33, NOL8, SRRM1, KRI1, G3BP2, TXN, CNOT1, ACIN1, EIF3L, PUM1, AATF, HMGB1, RPL3, MEX3B, HNRNPA0, NOL10, PRPF8, BRIX1, DHX29, SPEN, SRRT, RBM38, FAM120A, SAFB2, DAZAP1, DHX15, MACROH2A1, NAT10, PRRC2C, RPL10A, HMGB2, DDX50, XPO5, LUC7L3, PATL1, RPS2, SF1, RBM5, DDX60L, UBAP2, RBM6, HNRNPDL, SNRNP200, CPSF7, TOP1, SRSF11, SSB, NPM1, HP1BP3, ZCCHC3, CMTR2, METTL16, PPIG, TRA2A, ZC3H7B, RPL18, RBM17, H1-5, TUBA1A, DDX47, WDR75, LRPPRC, EIF4G1, SRPK2, SLIRP, MAP3K20, PUS1, HNRNPH1, MATR3, RPL31, PINX1, EIF4A2, XRN2, SRFBP1, SRSF5, DDX51, TMSB4X, BOP1, CSDE1, CSTF2, EIF5B, HEATR1, CCT8, RBM3, MYH9, RPL28, PRDX1, RPSA, SF3B1, HELZ, DDX6, RSL1D1, TRMT1L, EMG1, RBM34, HSPA5, IMP3, BAZ1B, PPIE, MRPL1, NOP53, U2AF1, SMG1, CCAR2, NCBP3, GNL2, LARP7, TCOF1, RPL6, TBL3, FLNA, HNRNPA3, SNRPB, GSPT1, XRN1, NCOA5, NOA1, RRP1, EBNA1BP2, TRIM25, ZFP36L2, SARNP, RBM19, DKC1, ALYREF, GNL3, RCC2, WDR43, MRTO4, SRSF2, DDX17, HNRNPUL2, PABPC1, CKAP5, ZC3H18, EWSR1, SYNCRIP, RSRC2, ZNFX1, EDF1, RBM45, H1-10, ZC3H11A, RBM12B, EEF1G, RNPS1, NONO, HELZ2, KIF2A, DHX8, RBMS1, RPL17, MTPAP, FBL, NGDN, DRG1, SNRPD1, GAR1, TUBA1C, WDR3, HNRNPAB, ARHGEF6, ETF1, RPL7, LOC102724594, RPS5, GRSF1, TDRD3, TSR1, RPS14, TNRC6A, GPATCH4, CDC5L, RRP9, HNRNPH2, PABPN1, DNTTIP2, PDCD11, CAD, PRPF40A, AP3D1, SERPIND1, LARP4B, TENT4B, STAU2, API5, RPL23, KPNA2, EIF4H, AGO3, PTCD2, PTBP3, LARP1B, DDX19A, RRP8, SART3, RACK1, PPIL4, DDX56, IFI16, MKI67, MAP1A, TRNAU1AP, NSA2, NIFK, FTSJ3, PTCD3, FIP1L1, TMA7, CEBPZ, DZIP3, IGF2BP3, WDR36, EZR, LRRC59, EXOSC10, HSP90AB1, TSN, FAM120C, BAZ1A, ZGPAT, SCAPER, CSTF2T, CORO1A, MKRN2, FASTKD5, RPS11, MSI2, RBMS2, NOC2L, KNOP1, HERC5, RPL30, POLR2A, DDX39B, CAPZB, CELF2, UTP11, DHX30, OTUD4, ERI3, PUM3, MKRN3, TARDBP, EIF2S2, RC3H2, SRSF6, MRPL39, FXR2, NOP2, NOM1, DDX10, RPS28, YTHDF2, TIA1, RPL8, ZCCHC8, UTP3, PARP1, TOP2A, RPL32, RPS15, RBM39, EIF4G2, TIAL1, MRM3, CMSS1, EIF2A, PKM, FAM111A, RPS19, AKAP8, SRP72, SUPT6H, YBX1, ALDOA, ZNF598, SRSF3, ZC3H13, UTP4, CIRBP, USP36, PURG, ESPL1, MRPL2, IGF2BP1, TRA2B, HSPA9, AKAP1, LSM14A, TNRC6B, HNRNPLL, USP10, UNK, EIF4ENIF1, FASTKD4, TUT7, TRIP12, UTP15, ANXA6, SERBP1, H1-4, SRPRA, AKAP8L, TRANK1, SMG6, SAP18, DSG1, TEX10, KHSRP, KIF2C, RPL14, POLR1E, TUT4, RPL18A, UPF3B, TSLIG3B, PTCD1, PHF5A, RC3H1, MTDH, ATXN2, UTP20, ESF1, PA2G4, PRPF3, SRSF9, STRAP, HNRNPH3, SUMO1, RNMT, SF3A3, SRSF1, RPF1, ENO1, SF3B2, RPL4, NOP58, BYSL, NOC4L, RBM28, FASTKD2, IK, UBAP2L, ILF3, SNRNP70, PRKRA, EPRS1, NOP9, EIF3A, ILF2, ARHGEF1, TACO1, MFAP1, CCDC9, RRS1, DDX28, SND1, KIF1B, PAN3, HNRNPM, LAS1L, MAP4, PPAN, CELF1, ZCCHC9, PCF11, WDR46, U2AF2, CTIF, NAA15, DDX31, EIF2AK2, SF3A1, RPS24, ARPP21, CNBP, KHDRBS1, YTHDF3, BMS1, NCBP1, PCBP2, LSM14B, HMGN1, LARP4, HDLBP, RPL21, UTP14A, RAN, PTBP1, DDX3X, RPL27, AQR, RBMX, NSUN2, RBM10, DDX46, DDX27, ZC3H8, RPL24, DNMT1, NFX1, LRRC47, HNRNPK, ABCF1, PRP4K, HTATSF1, PUF60, HNRNPD, HNRNPR, MARF1, DDX18, RBM26, CCDC137, RPL13, UPF1, RPS7, KRR1, SRRM2, RPL7A, RBM15, RPS18, FMR1, RBM25, NEMF, ZNF277, SRSF7, AGO1, MPHOSPH10, PPRC1, ZNF622, DHX37, SUPT5H, ADAR, UFL1, SPTBN1, DHX57, CPEB1, ZFR, PES1, URB1, STT3A, ZC3H15, EEF1A1, RPL22, RPL34, SSBP1, MEX3C, RPS3, ZCCHC17, WDR82, NOL11, CPSF6, FYTTD1, GIGYF2, RAVER1, ZNF326, ZC3H14, G3BP1, DDX5, PARP12, SECISBP2, HNRNPL, YTHDC2, UHRF1, MYBBP1A, ZC3H7A, RPF2, RPL36, ELOA, TAF15, CCDC59, HSPD1, BCLAF1, TRIM56, FXR1, MYEF2, DCAF13, PSPC1, RPL23A, NSUN5, VIRMA, LCP1, PUM2, MTREX, SNRPD3, POLDIP3, RPS3A, ABCF2, EIF4A3, NOC3L, PRKDC, NUFIP2, GTPBP4, DIAPH1, POLRMT, RPL13A, GEMIN5, KTN1, NOLC1, TRMT2A, SUPT16H, HLTF, UBA1, H1-3, XRCC5, CAPRIN1, BZW2, DNAJC2

Column: 41467_2020_16168_MOESM8_ESM.xlsx-Fig_4c-d-Unnamed_9
Genes (5): CCNA2, MECP2, BABAM1, VEGFA, USP1

Column: 41467_2020_16168_MOESM8_ESM.xlsx-Suppl_Fig_8c-Suppl_Fig_8c
Genes (6): PRR5, BABAM1, CCNA2, VEGFA, USP1, MECP2
